Paper: PMC6341120
Source: Rummagene, which extracts columns of genes from supplementary tables. Genes are given as human symbols even where the study used another organism, and not in the table's order.

Column: 41467_2018_8126_MOESM6_ESM.xls-FigureS2-gene
Caption: Source Data
Genes (7): ALDH3A1 CCNB1 CTSD CYB5B KLF6 SERPINE1 TGFBI

Column: 41467_2018_8126_MOESM6_ESM.xls-FigureS8_OPOSSUM_All_vs_Random-TF
Caption: Source Data
Genes (334): ATF4 ATF7 BARHL2 BARX1 BATF3 BCL6B BHLHE22 BHLHE23 BHLHE40 BHLHE41 BSX CDX1 CDX2 CEBPA CEBPB CEBPD CEBPE CEBPG CENPB CLOCK CREB1 CREB3 CREB3L1 CTCF CUX1 CUX2 DBP DLX6 DMRT3 DUX4 DUXA E2F1 E2F2 E2F3 E2F4 E2F6 E2F7 E2F8 EBF1 EGR1 EGR2 EGR3 EGR4 EHF ELF1 ELF3 ELF4 ELF5 ELK1 ELK3 ELK4 EMX2 EN1 EN2 EOMES ERF ERG ESR1 ESR2 ESRRB ETS1 ETV1 ETV2 ETV3 ETV4 ETV5 ETV6 FEV FIGLA FLI1 FOS FOSL1 FOSL2 FOXA1 FOXB1 FOXC1 FOXC2 FOXD1 FOXD2 FOXF2 FOXG1 FOXH1 FOXI1 FOXL1 FOXO3 FOXO4 FOXO6 FOXP1 FOXP2 FOXP3 GATA2 GATA3 GATA5 GBX1 GBX2 GCM1 GCM2 GLI2 GLIS1 GLIS2 GLIS3 GMEB2 GRHL1 GSC HES5 HES7 HESX1 HEY1 HEY2 HIC2 HINFP HLF HMBOX1 HNF1A HNF1B HNF4G HOXA10 HOXA13 HOXA5 HOXB13 HOXC10 HOXC11 HOXC12 HOXC13 HOXD11 HOXD12 HOXD13 HSF1 HSF2 HSF4 ID4 INSM1 IRF1 IRF2 IRF7 IRF8 IRF9 ISX JDP2 JUN JUNB JUND KLF13 KLF14 KLF16 KLF5 LBX1 LEF1 LHX2 LHX6 LIN54 MAFF MAFG MAFK MAX MEF2A MEF2B MEF2C MEF2D MEIS2 MEIS3 MEOX1 MGA MLX MLXIPL MNT MNX1 MSC MSX1 MSX2 MTF1 MYBL1 MYBL2 MYF6 MZF1 NEUROD2 NEUROG2 NFAT5 NFATC1 NFATC2 NFATC3 NFE2 NFIA NFIL3 NFKB1 NFKB2 NFYA NFYB NHLH1 NKX2-3 NKX2-8 NKX3-2 NKX6-1 NOTO NR2C2 NR2F1 NR3C1 NR3C2 NR4A2 NRF1 NRL OLIG1 OLIG2 OLIG3 ONECUT1 ONECUT2 ONECUT3 OTX1 OTX2 PAX1 PAX3 PAX4 PAX5 PAX7 PAX9 PBX1 PDX1 PHOX2A PITX3 PKNOX1 PKNOX2 PLAG1 POU1F1 POU2F1 POU2F2 POU3F1 POU3F2 POU3F3 POU3F4 POU4F1 POU4F2 POU4F3 POU5F1B POU6F1 POU6F2 PPARG PRDM1 PROP1 PROX1 PRRX1 RARA RAX REL RELA REST RFX2 RFX3 RFX4 RFX5 RHOXF1 RORA RREB1 RUNX1 RUNX2 RUNX3 RXRB RXRG SCRT1 SCRT2 SMAD3 SNAI2 SOX21 SOX4 SOX8 SOX9 SP1 SP2 SP3 SP4 SP8 SPDEF SPI1 SPIB SPIC SREBF1 SREBF2 SRF SRY STAT1 STAT3 TBP TBR1 TBX1 TBX15 TBX19 TBX2 TBX20 TBX21 TBX4 TBX5 TBXT TCF3 TCF4 TCF7L2 TEAD1 TEAD3 TEAD4 TEF TFAP2A TFAP2B TFAP2C TFAP4 TFCP2 TFE3 TFEB TFEC TGIF1 TGIF2 TP53 TP63 TP73 USF1 USF2 VENTX VSX1 VSX2 XBP1 YY1 YY2 ZBED1 ZBTB18 ZBTB33 ZBTB7A ZBTB7B ZBTB7C ZEB1 ZIC1 ZIC3 ZIC4 ZNF143 ZNF263 ZNF354C ZNF410 ZNF740
